Paper: PMC4599318
Source: Rummagene, which extracts columns of genes from supplementary tables. Genes are given as human symbols even where the study used another organism, and not in the table's order.

Column: 13287_2015_Article_188.nxml--Gene_symbol
Caption: Differentially upregulated genes in group **1**  Genes differentially upregulated in HBF clones + hBMSC-TERT+Bone versus LBF clones + hBMSC-TERT–BoneCXCR7CXCL12ENPP2FBLN1SNAI2SLIT3EPHB6PDGFRALAMA2VCAM1PLSCR4SEMA3FSVILTNS3PDGFRBPPAP2BCOL16A1IFITM1CD14PCDH18WISP2JAM3FBLN5CTGFPCOLCELEPRCPZWNT5ABMP4CTSKKAZALD1AXIN2BST1FZD8PALMKCNJ2HAPLN3COL12A1FBN2SGCE
Genes (40): ACKR3 AXIN2 BMP4 BST1 CCN2 CCN5 CD14 COL12A1 COL16A1 CPZ CTSK CXCL12 ENPP2 EPHB6 FBLN1 FBLN5 FBN2 FZD8 HAPLN3 IFITM1 JAM3 KAZALD1 KCNJ2 LAMA2 LEPR PALM PCDH18 PCOLCE PDGFRA PDGFRB PLPP3 PLSCR4 SEMA3F SGCE SLIT3 SNAI2 SVIL TNS3 VCAM1 WNT5A
